Paper: PMC7131892 (part 108 of 222)
Gene lists read by software from the paper's tables and supplementary files (Rummagene). Names were converted to human gene symbols, whatever the organism studied; row order is not kept.

Column: NIHMS1554664-supplement-Sup_DataSet_4.xlsx-GO_SCZ_AB-Unnamed_16
Genes (284): ABCB1, ABCC1, ACADVL, ACER3, ACTB, ADCY7, ADIPOR2, ADSL, AGO1, AGO3, AJUBA, AKAP6, ALDH7A1, AMBRA1, ANK1, ANK3, ANKS1B, APCS, APH1B, ARHGAP31, ARHGEF2, ARID5B, ASAH1, ASCL1, ATP1A2, ATP5MC1, B4GALT1, B4GALT2, BID, BOD1L1, CACNA1A, CACNB1, CACNG5, CAD, CALCOCO1, CALM1, CAPN2, CAPN3, CASP8, CCAR1, CCT6A, CD36, CD4, CDC42, CDC73, CDON, CHCHD3, CHRNA3, CHRNA5, CHRNE, CITED2, CNOT1, CNOT7, COL11A1, COPB1, COPS7B, CPOX, CREB1, CSK, CTDP1, CTNNA1, CUX2, CYTH3, DAPK2, DAZL, DEPDC1, DET1, DGAT2, DGUOK, DHX9, DLG1, DLX2, DNAH7, DNAH8, DNAJA3, DNAJB1, DNAJC15, DNM1, DOCK7, DOT1L, DPYSL2, DYNC2I2, E2F2, EDN2, EFEMP1, EIF4E2, ELOVL1, ELOVL5, EMILIN1, ENG, ENO3, EPAS1, EPN2, EPO, EPS15, ERBB4, EREG, ERI1, ERRFI1, EXOSC9, FADD, FANCD2, FCGR2B, FGF4, FGFR1, FGFR2, FKBP1A, FOXP1, FXR1, FYB1, GAB2, GABRG2, GATA3, GCLM, GLTP, GOT1, GPC1, GRID2, GSK3B, GSTP1, GSX2, GUCY1A2, HCN2, HIP1R, HK1, HOMER2, HP1BP3, HSPA2, HTR2A, HVCN1, HYAL1, HYAL2, IFNK, IFT74, IGSF9, IL23A, INO80E, IQCF1, IRS2, ITPKC, JAK3, KCNAB2, KCNQ1, KIF22, KIF2A, KIFAP3, KLHL20, LAMA5, LRP2, LY9, LYZ, MAN2A1, MAP1A, MAP2K3, MAP4, MAPK3, MAPK8IP2, MAPRE3, MARK2, MBD3, MDK, MEF2C, MGAT1, MGST1, MKKS, MRPS27, MTG1, MTHFD1, MTMR2, MYDGF, MYO15A, NCK2, NCKAP1, NCOA1, NDE1, NDUFA13, NLGN1, NLK, NME5, NR1H3, NR1H4, NSUN2, NT5E, NUMB, PAPSS1, PARK7, PAX2, PAXIP1, PCIF1, PDE4D, PIAS1, PICALM, PIGV, PIK3CB, PLCL1, PLEKHA7, PLEKHJ1, PLEKHM2, PLEKHO1, POMGNT1, POPDC1, PPM1A, PPP1R3B, PPP2R3A, PRKCH, PRKCZ, PSEN1, PSMC4, PSMC5, PSME4, PTGS2, PTK2B, PTPRF, PUS1, RAB11A, RAB21, RAB27A, RAB7A, RABGAP1, RDH11, RELN, RPA1, RPEL1, RRM2B, RUFY3, RUVBL1, SAMHD1, SART3, SCRIB, SEL1L, SEZ6, SF3B6, SIRT1, SIRT2, SLC4A4, SLC7A10, SLC8A3, SMAP1, SMARCD2, SNTA1, SNX17, SNX19, SORL1, SOS1, SPDL1, SPI1, SPOCK3, SRF, STAT3, STMN4, STX4, SUN2, SYNE2, TAB1, TAF6, TBC1D5, TFAP2B, TFRC, THOC5, THOC7, THRAP3, TLR9, TMED2, TP53BP1, TPM3, TPO, TPR, TRIM37, TRIP4, TRPC4, TRPS1, TYW5, UBIAD1, UNC13A, USP36, VPS8, WNK1, WNT5A, XRCC5, YTHDC2, YWHAB, YWHAE, ZBTB7B, ZNF365

Column: NIHMS1554664-supplement-Sup_DataSet_4.xlsx-GO_SCZ_AB-Unnamed_17
Genes (275): ABCC9, ACAP1, ACO1, ACOX3, ACTN2, ADCY8, ADGRB1, AGO2, AKAP6, ALOXE3, AMBRA1, AMPD2, ANKS1B, ARID1A, ASPG, ATP6V0A1, ATP6V0D1, ATRN, B4GALNT3, B4GALT1, BAX, BCL11B, BCL6, BRD1, BRD8, C3, CACNA1A, CACNG4, CAMK2B, CCT4, CCT7, CCT8, CD4, CD74, CDC23, CDC42, CDC73, CDK5, CEMIP, CHRD, CHRNA10, CHRNA3, CLCN6, CNGB1, COQ8B, CPAP, CRH, CRK, CRTAM, CRYM, CTDNEP1, CTDP1, CTNNA1, CTNNA2, CTNS, CTSA, CXCL12, CYLD, DAO, DCAF1, DDX20, DENR, DEPDC1B, DGCR8, DLG4, DMAP1, DNAH8, DNAI1, DNAJA1, DNAJB1, DNAJB6, DNAJC8, DNM2, DRD4, DYNC1I2, DYNLRB1, EEF1A2, EEF2K, EGFR, EHD1, ELMO2, EML1, EP300, EPHA3, EPHA6, EPN2, EPN3, EPS15, ERBB2, EREG, ESRP2, EXOSC3, FANCL, FAR2, FAS, FBL, FBN2, FGFR1, FYN, FZD3, GALK2, GFI1, GIGYF2, GLRA1, GSK3B, GUCY1B1, HIP1R, HIPK2, HMGB1, HSP90AA1, HSPD1, HVCN1, IGF1, IGLL1, IGSF9B, IL20RB, ILDR1, INSRR, ITGB8, JARID2, JMJD1C, KAT5, KDM4C, KIF1B, KIF22, KLC1, KMT2A, KNTC1, LCP1, LIMA1, LPXN, LRCH4, LRP11, LTBP4, MAGI3, MAP2K4, MAPK1, MARK2, MCOLN3, MED1, MGST2, MLXIPL, MRPS15, MSH6, MTERF4, MTMR2, MTTP, MUSK, MYO15A, MYO1G, MYO3A, NCAPD3, NCBP1, NCDN, NEDD4, NEK6, NFATC1, NFKB1, NINL, NLGN1, NLGN2, NMNAT2, NOS1, NOS1AP, NOX3, NR4A2, NRCAM, NSFL1C, NT5DC4, NUB1, NUTF2, OPN3, OSBPL3, PARK7, PAX2, PCSK5, PDE10A, PDE1B, PDPK1, PGLYRP3, PGM5, PHPT1, PICALM, PIGK, PIK3R2, PLCG1, PLCL2, PLEKHG6, PLPP1, PNKP, POPDC1, PPP2R2C, PPP3CB, PROX1, PSEN2, PSME4, PTBP2, PTEN, PTPRG, PUM1, PUS1, PXN, RAB10, RAB11FIP2, RAB21, RABEP1, RHOA, RNF14, ROS1, RPA1, RPS6KA1, RRAGC, RUFY3, RUNX1T1, SCT, SDHA, SEMA6D, SH3BP2, SIPA1L1, SIRT2, SKIC8, SLC1A1, SLC25A12, SLC25A38, SLC35H1, SLC4A4, SLC6A4, SLC7A6, SLC8A3, SMARCB1, SMARCE1, SNAP25, SNAP91, SNRNP40, SNRPA, SNX1, SOX18, SOX5, SPARC, SPDL1, SPTBN1, SPTLC1, ST3GAL6, STIMATE-MUSTN1, STX10, SYNE1, SYNGR4, SYT13, TBC1D14, TCF3, TET1, TIGAR, TMED7, TNNI1, TNR, TRIM28, TRIP13, TRPS1, TXNL1, TYK2, UCHL5, UFD1, UFL1, UMPS, USP13, VAX2, VPS39, VRK2, WBP2NL, WNT2B, WNT5A, YWHAE, YY1, ZDHHC6, ZFP36

Column: NIHMS1554664-supplement-Sup_DataSet_4.xlsx-GO_SCZ_AB-Unnamed_18
Genes (264): AAMDC, ACTR2, ADAMTS8, ADCY4, ADORA1, ADSS2, AGO2, AGO4, AJUBA, AKT3, ALAS1, ALOX15B, AMPD1, ANK1, AP1B1, AP1G1, APOA5, APPBP2, ARFGEF1, ARID4A, ARID5B, ATG5, ATP5PD, ATRN, BAX, BAZ2A, BICD1, BLVRB, BPNT1, CACNA1B, CACNA1D, CACNA1S, CANX, CAPG, CAPZB, CCT2, CCT3, CD46, CDC37, CDCA5, CHRNB4, CNNM2, COQ3, COQ5, CPEB2, CRY1, CTCF, CTNNA2, CWH43, CYLD, DBNL, DCAF16, DCPS, DHPS, DHX8, DLG1, DNAH1, DNAH8, DNAJB9, DNAJC15, DNAJC4, DOCK2, DOCK3, DOP1A, DPYSL2, DRD4, DTNBP1, EDEM3, EFNA4, EGR1, EIF2AK2, EIF4E, ELOVL1, ENG, EP300, EP400, EPAS1, EPHA4, EPHB2, ESR1, FAM13B, FARSA, FGF10, FGFR2, FMO4, FOXP1, FSCN1, FURIN, GABRA5, GCNT3, GEMIN5, GLRX2, GNB1, GNE, GOLGA3, GOPC, H3-3A, HDAC4, HIP1R, HOXB3, HSP90AA1, HYDIN, IL2, JAM3, KANSL3, KIF3C, KNDC1, KTN1, LAMA5, LIN7B, LMOD3, LONP1, LRP12, LYPLA2, MAL, MAN2B1, MAP2K3, MAP4, MAPK3, MBD3, MED1, MEF2C, MET, MFAP2, MFNG, MIA3, MMP2, MOB1A, MRPS14, MSH2, MUSK, MUSTN1, MVP, MZT2A, NCK2, NDUFA2, NECTIN1, NEDD4, NGEF, NHERF1, NLE1, NLRP2, NMNAT3, NMUR2, NOS1, NPR2, NR1H3, NRXN1, NUP93, OPTN, P2RX3, PARK7, PARP3, PCK1, PDE4D, PHF2, PIAS2, PICALM, PIK3C3, PIK3CB, PIPOX, PMS2, PPIL2, PPP1CC, PPP1R16B, PRKACA, PRKAR1A, PRKCQ, PRMT7, PSME1, PTEN, PTK2B, PTK7, PTPRN, PTPRO, PUM1, PYCR3, RAB10, RAB18, RAB29, RANBP9, RC3H1, RDH11, RELN, RFX3, RHBDD1, RHOA, RILPL2, RNF14, RNF168, RNF43, RORA, ROS1, RPL18, RPL7L1, RPTOR, RUVBL1, SCYL1, SEC14L2, SEMA6A, SEPTIN4, SERPINE2, SESN1, SFRP2, SFSWAP, SIRT2, SLC39A14, SLC43A1, SLC6A4, SLC7A5, SLC9A1, SLURP1, SMAD7, SMARCA4, SMG6, SNAI2, SNX1, SNX5, SNX6, SORL1, SOX10, SOX5, SOX6, SPAST, SRI, SSH1, STAU1, STK17B, STOML2, STX1A, STXBP1, SUDS3, SYT1, SYT11, SYT7, TACR2, TACR3, TBC1D5, TGFB2, THY1, TIGAR, TMC2, TMOD2, TNFRSF1A, TNFRSF1B, TRAPPC9, TRIM37, TRPV4, TSG101, TTBK2, TTC17, TTN, TTPA, TULP3, TUT4, UBQLN1, UCK2, UFD1, USB1, VRK1, WDR82, XYLB, ZDHHC8, ZMYND11

Column: NIHMS1554664-supplement-Sup_DataSet_4.xlsx-GO_SCZ_AB-Unnamed_19
Genes (252): ABCB1, ABHD5, ACSM2B, ADAM17, ADCY9, AFF4, AGO3, AGTPBP1, APOA4, APOB, ARCN1, ARFGEF2, ARHGAP31, ARHGEF2, ARID1A, ASH1L, ATF4, ATP5ME, ATXN1, AXIN1, BAG4, BPNT2, CACNA2D4, CACNB1, CACNB2, CALCOCO2, CAMK2B, CAPN3, CAPRIN1, CASP8, CCT2, CCT7, CDC42, CITED2, CKAP5, CLCN3, CNEP1R1, CNOT2, COG7, COL11A1, COMT, COPS2, COQ10A, CPLX2, CSNK2A1, CUL3, CUL4A, CUX2, DAPK2, DCAF12, DCK, DCN, DDHD2, DDX20, DENR, DLG1, DLG4, DNAH3, DNAJA4, DNAJB1, DNM2, DRD3, DRD4, DUSP10, DYNC1I2, DYNC2I1, EDEM1, EFNA2, EFNA4-EFNA3, EFS, EGF, EHD1, EIF2AK2, EIF2AK4, EML1, EP400, EPHB2, ERBB3, FBN1, FERMT2, FNIP2, FOXO3, FSCN1, FYN, GAB2, GNL3, GRP, GSK3B, GSN, GUCY2D, H3C13, HGF, HIF1A, HMGA2, HNRNPD, HSCB, HSPA4, HYAL4, HYKK, IFIT5, IFT80, IRF4, ITCH, KANSL1, KDR, KIF21B, KIF22, KIF27, KIF3C, KMT2D, LAMP1, LDB1, LGMN, LMNB1, LMOD1, LPXN, LRP4, MAP2, MAP4, MAPK1, MAZ, MED24, MEF2A, MESP1, MGAT5, MIEF1, MINK1, MIOX, MKKS, MOV10L1, MPC1, MPPE1, MRPS7, MT3, MTHFD1L, MTMR4, MYBBP1A, MYH9, MYO15A, NANS, NCKAP1, NEDD4, NFKB1, NIP7, NOX3, NOX4, NR1H3, NRP1, NRXN1, NSFL1C, NT5DC2, NUP88, OAS3, PALS2, PARK7, PCDHB2, PFKFB3, PHF20, PIDD1, PIGB, PIGH, PIK3C2B, PKD2L2, PLCL2, POLM, PPM1A, PPP1R13L, PPP1R9B, PPP2R5B, PPP3CA, PRDM14, PRKAR2A, PRKCB, PRKCH, PRMT5, PROX1, PRSS8, PSMD5, PSME4, PTGES3, PTK2B, PTPN11, PTPN23, PTPN6, PTPRK, PTPRQ, PUM1, RAD1, RAD18, RAMP3, REST, RHOA, RPH3A, RPLP0, RPS6KA2, RRM2B, RTN4, RTN4R, SCAMP1, SCARB1, SCFD1, SCN4B, SCRIB, SCYL2, SDCCAG8, SERPINF1, SETD1A, SF3B2, SIRT1, SIRT2, SLC22A2, SLC26A4, SLC26A8, SLC43A2, SLC5A6, SLC8A3, SMARCB1, SMARCC2, SMARCE1, SRF, ST13, ST14, ST3GAL4, ST6GALNAC1, STEAP3, STRA8, SUFU, SUN2, SYNJ2, TECR, TENT2, THOC1, TLX3, TMED3, TNFRSF1B, TP53INP2, TPH1, TREM2, TRPM3, TTBK2, TUT4, UBE2G1, UCK1, UFL1, USP33, VLDLR, VRK2, WFS1, XPOT, XRCC6, YKT6, ZFYVE1

Column: NIHMS1554664-supplement-Sup_DataSet_4.xlsx-GO_SCZ_AB-Unnamed_20
Genes (254): ACOX3, ACTB, ADD2, AFG1L, AGO3, AGPAT4, ALKBH1, ANK1, ANK3, ANXA2, APAF1, APP, ARHGEF7, ARID1A, ARSA, ARTN, ASAP1, ASIP, ATP6V0E2, BACH2, BAG5, BCL6, BEND3, BHMT2, BMP2K, BRCA1, BTBD18, CACNA1C, CACNG8, CACYBP, CARD10, CD1C, CDA, CDC14A, CDC42, CDHR5, CHD8, CMTM6, CNGA4, CNOT6, COASY, COL1A1, COL4A1, COMT, COPS6, CTDP1, CTNNA1, CUL9, DCP2, DEPDC1B, DGCR8, DHODH, DIPK2A, DLG1, DLG4, DNAJC25, DNM2, DOP1A, DPCD, DRD2, DSP, DYNLL1, EGF, EIF2B3, ELMO3, ENY2, EP300, EPO, ESR1, FA2H, FAF1, FAIM2, FBXW11, FCGR2B, FERMT2, FGF20, FLOT2, GAB2, GALNT16, GBA2, GDI2, GEMIN2, GJA1, GLUL, GNB1, GNB4, GOPC, GOSR2, GPHN, GRAP2, GRIN2A, GSTZ1, GUCY1A1, GUCY1B1, GUCY2C, H1-10, HMGA2, HOMER2, HOOK3, HOPX, HSPA9, HSPD1, HTR2B, IFNA10, IFT52, IK, ING3, INSR, ITPKB, ITPR1, JMJD6, KCNC1, KHSRP, KIF17, KIF22, KIF2A, KIT, KITLG, LARP1, LCP2, LMOD2, LRP8, LXN, MACF1, MAN2B2, MANBA, MAP1LC3A, MAPK3, MARK2, MCM6, MCRS1, METTL21A, MGAT4B, MKKS, MLXIPL, MMP11, MMP9, MRAP2, MRPS26, MYLK, MYLK2, MYO3A, MYOD1, NCSTN, NDUFA9, NEDD4, NEFH, NRXN1, NT5DC1, NTN1, OAS2, OPTN, P2RX4, PARD3, PARK7, PARN, PCDHB3, PDE1B, PDE4B, PHOX2A, PIAS1, PITPNM1, PITX3, PLEKHA1, PLEKHA2, PPARG, PPP6R3, PRKAR2A, PSMC1, PSMD8, PTK2B, PTPRN2, PYGL, QKI, RAB10, RAB11A, RAB11FIP5, RAB21, RABGAP1, RAI1, RAPGEF3, RB1CC1, RBBP5, RBKS, RBM46, RBMS3, RC3H1, RCOR1, RFC2, RHOA, RILP, RIOK2, RNF185, RORA, RRAS, RYR1, SACS, SARDH, SCN1A, SENP1, SERPINE2, SETX, SLC1A4, SLC25A17, SLC26A3, SLC35H1, SLC3A2, SLC46A1, SLC4A9, SLC8A1, SLC9A1, SLC9A2, SMARCC1, SP140, SPAG6, SPARC, SPPL3, SQLE, SRF, SRI, SRP54, SRPK2, ST6GALNAC1, ST8SIA1, STUB1, STYK1, SYBU, SYNE2, TCP1, TGFBR2, TGFBR3, TIMP2, TMED2, TNKS, TRAPPC1, TRIM8, TRIO, TRPM7, TUT4, UBAP2L, UBE2K, UFD1, UNC119B, VPS33A, VRK1, WDR1, WHRN, WWTR1, XPR1, YRDC, YWHAE, ZC3H10, ZFYVE16, ZIC2

Column: NIHMS1554664-supplement-Sup_DataSet_4.xlsx-GO_SCZ_AB-Unnamed_21
Genes (249): AAAS, ACAT1, ACSBG1, ACTN2, ACTR2, ACVR2B, ADCY1, ADCY3, ADCY7, AKAP6, ALDH1A2, ALDH3A2, AMPD3, APOBR, APOC2, ARFGEF1, ARFGEF2, ARHGEF5, ARHGEF7, ARID1A, ATP5PB, ATP6V0A2, AXIN1, BASP1, BATF, BBS10, BLOC1S2, BOLL, BRCA1, BRD1, CACNA1D, CACNA1I, CACNG4, CBL, CBLC, CBR4, CBY1, CCDC88B, CCT6B, CDKN1B, CHKA, CMPK1, CNR1, CNTN4, COMMD1, COPG1, CRH, CSF2, CTNNA1, CTNNA2, CUX2, CYLD, DAZAP1, DDHD2, DECR1, DLL1, DMGDH, DNAH7, DNAI4, DNM1L, DNM2, DRD2, DST, DTNBP1, DYNLRB2, EGFR, EIF4A1, ELOVL1, ELOVL5, EML1, EMX1, ENGASE, EPB41, EPC1, EPCAM, ERGIC2, EXOC1, EXOC7, FASTKD4, FBXO31, FCGR1A, FCHSD2, FGF10, FGF9, FGFR2, FGGY, FOXO1, FOXP1, FSCN1, GCLM, GLI3, GLRA1, GOSR1, GPLD1, GRIN2D, GUCA2B, H4C16, HAS3, HAX1, HHAT, HNRNPA1, HOMER3, ICAM2, IFNA2, IK, ISYNA1, ITGB5, JAK2, KAT6A, KCNJ5, KDM5A, KIF3B, KITLG, KMT2A, KMT2C, LGMN, LIMS2, LOXL3, LRP6, LRPPRC, LTBP1, MAGI2, MAN1A1, MAP1LC3B, MAP2K3, MAP4K4, MAPK1, MAPK3, MAPT, MARK3, MED17, MEF2C, MGAT5B, MKNK2, MPP2, MRPS12, MSH2, MYBBP1A, MYBPC1, MYOC, NCAPG2, NCR1, NDE1, NF1, NFATC3, NMNAT1, NODAL, NOS1, NPC1L1, NSUN6, NT5C1B, NUP93, ODAD2, OPRK1, PARD3, PBX3, PCBP2, PCDH9, PCDHB5, PCLO, PDE6H, PFDN1, PFDN4, PHLPP1, PICALM, PKD2L2, PLD1, PNKD, POC1A, POLB, POPDC3, PROX1, PRRT2, PSD, PSEN1, PSMC6, PTK2B, PTPN6, PTPRH, PTPRM, RAB10, RAB2A, RABGGTA, RAD51, RAE1, RAPGEF3, RC3H1, RELA, RFTN1, RNF125, RNF38, RPL23, RPL31, RTN4R, RUVBL1, SELP, SEMA5B, SERINC2, SERPINE2, SESN2, SF3A1, SF3B1, SH3GL3, SLA2, SLC19A2, SLC25A12, SLC4A3, SLC7A14, SMAD2, SMARCA2, SMG7, SMPD3, SNAP25, SNCA, SOX6, SPEF1, ST6GALNAC2, STYK1, TELO2, TF, TFAP2A, TFAP4, TGFBR1, TGFBR2, THRA, TIAL1, TIMM9, TMC1, TMC2, TNK2, TOR1A, TRIOBP, TSG101, TSPO, TTPA, UGGT2, UNC119, VCP, VPS35, WDR5, WNT9B, XBP1, XRCC5, XRN1, ZBTB7B, ZNF106, ZNF423, ZPR1, ZRANB1

Column: NIHMS1554664-supplement-Sup_DataSet_4.xlsx-GO_SCZ_AB-Unnamed_22
Genes (238): ACACB, ACP3, ACTB, ADAP2, ADCY4, ADRA2A, AGO3, ALDH1L2, ALDH5A1, ALOX5, ARID1B, ASAH1, AVP, AXIN1, BAG5, BAZ2A, BBS12, BCAS2, BCHE, BDNF, BPNT2, BRAF, CACNB2, CACNG2, CAPZB, CASP8, CBL, CBLB, CBX5, CCT4, CCT7, CDC20, CDC42, CEMIP, CENPA, CHRNA4, CITED2, CLCN3, CLNS1A, CNOT8, COPB2, CPLX1, CREM, CSK, CUX2, CYP1A1, DAB2, DAP3, DDX1, DDX5, DENR, DHDH, DHX30, DHX35, DLD, DLG1, DLG2, DLL3, DNAH3, DNAJB1, DNHD1, DNM1, DNM2, DRD2, DTNBP1, DYNLRB1, EEF2KMT, EP300, EPHB6, ERC1, ERCC8, ERLIN1, EVC, EVI5, EXOC3L4, EXOSC8, FANCD2, FAS, FAT1, FGF10, FGFR1, FICD, FOXF2, FOXO3, FOXP1, FYB1, FZD3, GATA2, GCH1, GDAP1, GDI2, GIT2, GMPR, GOLGA2, GPR65, GRB2, GRIA1, GRIK5, GSDMD, HACD3, HAS3, HCN4, HECW2, HIF1A, HIKESHI, HOOK3, HPS1, IFNA1, IKBKB, IL33R, IL6R, ITGB1, KCNJ11, KCNJ8, KCNQ1, KIF3C, KIFAP3, KLF10, KMT2C, KRR1, LARP1, LDB1, LRP10, LTK, LXN, LYPD6B, MAMSTR, MAN2A1, MAN2A2, MAP3K13, MAPK1, MAPK9, MAPT, MAST2, MEF2C, MEGF10, MGAT2, MGAT4A, MSI1, MYH9, MYO9A, MYOC, NDE1, NDRG4, NDUFB5, NFE2L1, NLGN1, NOP10, NOP53, NPR1, NR1H4, NRBF2, NRG1, NT5M, NUP210, OTUB2, PADI2, PAXIP1, PBX1, PCDHB6, PDE5A, PDSS1, PFDN4, PFKP, PHACTR1, PIEZO2, PIK3C2B, PIK3R2, PITPNM1, PLD1, POLD1, PPM1A, PRKCZ, PRLH, PSD, PSEN2, PSMA3, PTPRC, RAF1, RALBP1, RAPGEF3, RC3H1, RELA, RFFL, RHEB, RP1, SACK1D, SELL, SFRP1, SLC35B3, SLC36A4, SLC43A1, SLC9A2, SNAP25, SNCA, SNRPD3, SNUPN, SNX10, SNX27, SPEF1, SRC, SRF, SRPK2, STK4, STX2, SYNE2, SYT4, TAB2, TAF12, TBC1D22B, TENM4, TF, TFRC, TGFB1, TGFBR2, TIMP2, TK2, TMED1, TMED2, TNK2, TNS1, TOPORS, TRAF6, TRIM13, TRMT9B, TRPM3, TSKU, TUBG1, UBE2D1, UBR2, UGGT2, VAMP3, WNK1, WNT5A, WNT5B, XYLT1, ZFP36L2, ZNF365

Column: NIHMS1554664-supplement-Sup_DataSet_4.xlsx-GO_SCZ_AB-Unnamed_23
Genes (225): ACER3, ACP5, ACTB, ACTR1A, ADAM15, ADAM17, ADAR, ADCY5, ADGRB1, ADRA2A, AJAP1, AKR1C2, ALDOA, ALOX5AP, AMH, AMN, ANK3, ASPA, AXIN1, B4GALT1, BAX, BMPR2, BNIP1, CACNA1A, CACNA1S, CACNG5, CATSPER2, CCDC126, CCDC6, CD74, CDC14B, CDC37, CHD8, CHMP3, CHMP4B, CNTLN, COG8, CRIPT, CRTC1, CUL4A, CXCL12, CYLD, CYP1A2, DCDC2, DDC, DDX43, DHX9, DLX2, DNAH2, DNAJA3, DNAJB8, DNAJC3, DNHD1, DNM1, DRD3, DTX2, DYNC1I1, DYNC1I2, DYNLL1, EFL1, EGLN1, EIF2AK2, EIF4A3, ELAVL4, ENO1, EPB41L2, EPS15, ERBB3, EXOSC9, EZR, FHIP1B, FIG4, FMO2, FOXP1, GBE1, GCDH, GLI2, GNA11, GNAI3, GNPNAT1, GOLGA4, GSDME, GSR, GSX2, GUCY1A2, H2AJ, HCN3, HIPK2, HNRNPC, HOMER1, HOMER2, HSP90AA1, HSPE1, HTR1B, IFNA7, ING2, INPP5D, INPP5K, IRF3, ISYNA1, KIF20A, KIF2A, KIT, KLC1, KLF5, LAMTOR1, LONP1, LRP5, LRRK2, LSM1, LZTS1, MAN1A2, MAN2B1, MAPRE3, MDH1B, MEP1B, MRGBP, MRM2, MRPS9, MYO3B, MZT1, NEBL, NEU2, NF1, NFKB1, NLGN2, NRG1, NT5C1B-RDH14, NUCKS1, NUCLEOLIN, PAM, PAX5, PBX1, PCDHB7, PICK1, PIK3CB, PIK3CG, PINK1, PITPNM2, PKM, PRKACA, PROX1, PRPF3, PSAP, PSD, PSENEN, PSMC1, PSMC4, PYCR2, RAB10, RAB35, RAB5B, RAMP3, RANBP3, RASGRF1, RELN, RGS9, RHOA, RIPK2, RNF168, RRAGD, RTN4R, SACS, SATB1, SCN2A, SEMA5B, SERINC4, SESTD1, SIGMAR1, SIRT1, SKOR2, SLAMF6, SLC25A19, SLC32A1, SLC43A2, SLC4A8, SLC8A2, SLC8A3, SMURF2, SNU13, SNX3, SOAT1, SP3, SPPL3, SRF, SRM, ST6GAL1, STAG1, STAM2, STAT1, STRA6, STRADB, STX7, SULT2B1, SYNCRIP, TBC1D1, THRAP3, TK1, TM9SF4, TMEM87A, TNFRSF1B, TNFSF4, TNK2, TRIB3, TRPV4, TSHR, UCK2, UNC13D, USP22, USP48, VMA12, VTI1A, VWA8, WASL, WDFY1, WDR1, WDR6, WNT2B, XBP1, XYLT1, ZC3H12A, ZNF346, ZNF430, ZNF638, ZW10

Column: NIHMS1554664-supplement-Sup_DataSet_4.xlsx-GO_SCZ_AB-Unnamed_24
Genes (218): ABCB1, ACAA1, ACVR2A, ADAM17, ADAR, ADCY2, ADCY3, ADCY6, ADCY8, ALDH1A3, ALDH1L1, ANK3, ARG1, ARID5B, ATP8B4, B3GALT6, B4GALT6, BAX, CACNG4, CAMLG, CAPN3, CATSPER1, CAV2, CCL19, CCT8, CDK14, CEP76, CHRFAM7A, CLN5, CNBD2, CNIH1, CNOT1, CNOT7, CNTNAP1, COG4, CRH, CRY2, CSNK2A1, CTH, CTNNA1, CTPS1, DAPK1, DDX18, DGKG, DHX9, DLX1, DNAH2, DNAI3, DNM1, DROSHA, DTNBP1, DUS4L, DYNC2H1, ECT2, EMC2, ENOPH1, EPB41L3, ERRFI1, ESAM, EVI5, EZH2, FASTKD4, FBN2, FDXR, FERMT2, FEZF1, FGF8, FGFR1, FIG4, FOXC1, FOXP1, GALK1, GCN1, GEMIN5, GID4, GJA1, GNL3, GNMT, GPAA1, GRIN1, GSK3A, GSK3B, GYS1, HDAC4, HIF1A, HIVEP1, HMGCR, IFIT3, IFNA14, IFT74, IKBKB, ITGA2, ITGA6, ITPR1, JAG1, JAK2, KIF20A, LAG3, LAMA5, LAT, LAT2, LPO, MAP2, MAPK3, MAPK7, MAPKAP1, MARK2, MCM2, MEF2C, MET, METTL3, MIB1, MKNK2, MRPS5, MVK, MYLK2, MYO5C, NALCN, NCKAP1, NDRG4, NEU2, NF1, NR1H3, OGA, OGN, OPALIN, P2RX7, PACSIN2, PCDHB15, PDE6C, PDIA3, PDPR, PFDN5, PHF13, PHF5A, PNMT, POLB, PON3, PPARGC1A, PRKCA, PRKCH, PRKCZ, PRKD2, PRKN, PRODH, PSEN1, PSMB5, PTAFR, RAB35, RANBP2, RASIP1, RBFOX1, RC3H1, RERE, RFX2, RGS14, RNF14, ROBO3, RPGRIP1L, RPH3A, RRAGD, SBNO2, SEZ6, SH3PXD2A, SHANK2, SHH, SIRT2, SLC25A16, SLC35H1, SLC39A5, SLC3A2, SLC4A1AP, SLC5A1, SLC5A7, SLC6A6, SLC6A9, SLK, SMAD7, SOX2, SOX5, SPARC, SPOCK1, SREBF1, SRF, SSH1, STAT6, STIP1, STK11, STOML1, SYBU, TAF4, TEX14, TGFB1, TIE1, TIMM44, TMBIM6, TNK2, TNNI3K, TOR1A, TPR, TRAF1, TRAPPC3, TRPM3, TRPV4, TRPV5, TULP3, UBA6, UQCRC2, USP33, VAMP4, VTI1B, WIPI2, YWHAE, ZC3H12A, ZFAND6, ZFYVE28, ZP3, ZW10

Column: NIHMS1554664-supplement-Sup_DataSet_4.xlsx-GO_SCZ_AB-Unnamed_25
Genes (212): ACVR1, ADGRG6, AGBL5, AMN, APC2, ARHGAP5, ARHGEF2, ARL6, ARNT, ATP13A1, AXIN1, BAX, BHMT, BLVRA, BRAF, C4BPA, CACNB4, CACNG2, CAMK2B, CARF, CATSPER2, CAV1, CBL, CDK6, CEBPZ, CHP2, CIT, CLTCL1, COASY, COQ8A, CTCF, CTNNA2, CUBN, CYB5R3, DDX24, DGAT2, DHDDS, DICER1, DLD, DLG1, DNAH11, DNAH17, DNAJA2, DNMBP, DST, DYNC2H1, DYNLL1, E2F1, EEF2K, EIF4A3, EIF4B, EMB, EP300, EPC2, EPS15L1, ERBB2, ETV5, EXOSC2, EZR, FERMT2, FGFR2, FKBP1A, FKBP8, FOS, FOXP2, GCNT4, GEMIN5, GIT1, GLI2, GNA11, GNL3, GOLGA3, GPER1, GSK3B, GSX2, H3C13, HAS1, HCN1, HDAC9, HIPK1, HIPK2, HIRA, HMGCR, HOOK2, HOOK3, HSPD1, IFIT2, IFNA13, IFT25, INPP4B, ITCH, JAKMIP1, JOSD1, KIF16B, KIF22, KITLG, KLF16, KLHL1, LCT, LMTK2, LYN, MAD2L1BP, MAP3K1, MAP4, MAPK1, MAPK3, MAPK8, MAPT, MASTL, MCM2, MEF2C, MEGF8, METTL3, MKKS, MLC1, MRPS28, MSMO1, MYBPC2, MYLK, MYO18B, MYO1D, NCKIPSD, NLGN1, NME6, NOSIP, NPR2, NRG1, NTSR1, NUDT21, OGDH, OPRM1, OXT, P2RX7, PAOX, PCDH17, PCM1, PFN1, PHF21B, PIAS1, PIGZ, PINK1, PLCG1, PLD6, PLEKHA1, PLEKHG5, PPID, PRKACB, PRKCZ, PRKD2, PRMT1, PRPF6, PSEN1, PSMA6, PTGES3, PTK2B, PTN, PTPRN, RAB28, RBBP8, RNASET2, ROCK1, RPE65, RPTOR, RRP7A, SEC13, SGK2, SHC1, SIGMAR1, SIRT1, SLC26A3, SLC30A9, SLC39A14, SLC6A3, SLC7A10, SLITRK6, SMU1, SNAP23, SNCA, SNTA1, SPARC, SPI1, SPOUT1, SRF, SRI, SSH1, SST, STAG1, STAT1, STAT6, STEAP4, STIMATE-MUSTN1, STX12, SUN1, TAF4B, TBC1D22B, TGFB1, THOC1, TMC1, TOP1, TOX, TRIM13, TRIM23, TRIM24, TRIO, TXK, UBTF, UIMC1, VPS35L, WBP11, WNK1, WNT2B, ZFYVE1

Column: NIHMS1554664-supplement-Sup_DataSet_4.xlsx-GO_SCZ_AB-Unnamed_26
Genes (205): ACAP1, ACOT7, ADCY8, ADCY9, ADD2, AP1B1, AP3B2, ARHGEF2, ARPC3, ATP13A1, B3GNT3, BBX, BCL2L12, C4BPB, CACNB3, CAMTA1, CAPN2, CAPN3, CBX5, CCL19, CD3D, CDC42, CHEK1, CHRD, CLDN18, CPEB1, CPNE2, CRY2, CRYAB, CS, CTSZ, DCT, DHFR2, DHODH, DHX32, DLD, DMXL2, DNAH11, DNAH17, DNAI2, DNAJB6, DNAJC2, DOCK4, DRD2, DYNC1H1, DYNC1LI2, EDEM3, EEA1, EIF3B, EIF5A2, ERBB4, ERC1, ESYT2, FGF10, FKBP1A, FKBP8, FOXO1, FOXO3, FOXRED2, GAB1, GAL3ST1, GBF1, GIP, GNA15, GNAT1, GNB1, GPLD1, GRID2, GRM6, GRN, GUCY2C, HMGA2, HNRNPA0, HOXA5, HP1BP3, HSP90AB1, HTR2A, HYAL2, IFNA17, IFNA6, IHH, INA, IPO11, ISL1, KAT8, KCNC1, KCNN4, KIF1B, KIF21B, KIF3C, LFNG, LGMN, LIPA, LRP8, LSM1, MAPK1, MAPK8, MAPRE3, MET, METTL3, MRPS22, MUSTN1, MXD1, MYO15A, MYO1C, MYO3A, N4BP1, NAPRT, NCOR2, NDUFAF2, NEMP1, NETO2, NFKB1, NLGN2, NLK, NMU, NOX3, NRXN2, NSUN5, P2RX7, PAX2, PCDHB4, PCDHB8, PDE4B, PDE6C, PDGFB, PDSS2, PHB1, PIK3R2, PLXNA2, PMEPA1, POMC, POMGNT1, PPP1R9A, PPP2R5B, PREX2, PRKCQ, PSCA, PSME2, PTGR1, PTPN12, PTPN6, PYCARD, QDPR, QKI, QSOX1, RAB24, RAD51C, RBMS3, RHOA, RIOK2, RNF103, RNF19A, RPS17, SALL1, SCN1B, SENP1, SEPTIN7, SKI, SLC19A3, SLC41A1, SLC8A1, SLC9A1, SLK, SMARCB1, SNCA, SNCAIP, SNRNP70, SNW1, SOX9, SPN, SPR, SPRY2, SPTLC1, STAC3, STRN, SUPV3L1, SYT10, TAL1, TBC1D1, TBC1D16, TBC1D2, TBC1D22A, TBXAS1, TEKT2, TFAP2E, TGFA, THRB, TIPIN, TNIP3, TOE1, TRAF1, TRAP1, TRIM71, TRPM4, UBAP2L, UBIAD1, UHRF2, VAMP8, VPS11, VPS39, VTI1B, WBP11, XRCC3, YWHAE

Column: NIHMS1554664-supplement-Sup_DataSet_4.xlsx-GO_SCZ_AB-Unnamed_27
Genes (198): A4GALT, AACS, ACAA1, ACACB, ACAD10, ACVR2B, ADCY9, ADGRF5, ADORA1, ADPRS, AIMP2, AIPL1, ALDH4A1, AP1G1, AP3D1, APIP, ASIC1, ATP6V0A1, AURKA, B4GALT1, BACH1, BAG1, BMP2, C1GALT1, CA2, CAMKK2, CASP5, CASP8, CAV1, CCDC40, CDC42, CDK17, CDK5, CDK5R1, CELSR1, CERS4, CHD7, CHRNA9, CHRNB4, CIT, CITED2, CLIP3, CNOT7, COMMD1, COQ4, CPEB4, CRTC2, CTNNA2, CTSS, CTSZ, CUL3, CYLD, DAG1, DDX17, DHX40, DLX5, DNAH10, DNAJB6, DNHD1, DPYSL2, DRD3, DUS2, EEA1, EEF2K, ELOVL1, ENG, EPHA4, EXOC4, EXOSC4, FEZF1, FGF22, FGF6, FICD, FNTA, FOXF1, FOXJ1, FOXO1, FSCN1, FXN, GABARAP, GATA3, GDAP1L1, GLI3, GOSR1, HAMP, HECW2, HIP1R, HMGA2, HRH1, HYAL2, IFNA4, IFNA8, IFT27, IL4R, ITPKB, ITSN1, KAT2B, KCNB1, KDM3B, KHDRBS2, KIF17, KITLG, KLF10, KLF5, KLK5, L3MBTL2, LACTB2, LGMN, LLGL2, LRP2, LRP6, LRRC8A, LSM1, MAJIN, MAPK1, MAPK10, MARK2, MCM6, MED1, MGAT4C, MLPH, MRPS11, MT3, MYO1C, MYO1G, NAGLU, NFASC, NFKBIA, NGEF, NME9, NOS1, NPPC, NSFL1C, NTSR1, NUFIP1, PALM, PAN2, PANX1, PARK7, PCDHB10, PCSK9, PDE2A, PIAS1, PIGU, PIKFYVE, PLA2G3, PLOD3, PPP1R16B, PRKCZ, PRMT7, PROX1, PRXL2B, PSMA7, PTEN, RAB2A, RAB35, RASGRF1, RILPL1, RPS6KA2, RRAGC, RRP7A, RYR1, SCD, SEC22A, SETD1B, SF3A2, SIKE1, SIX4, SLC22A3, SLC34A1, SMARCA4, SMG7, SNX6, SOX2, SP100, SQLE, SRPK1, SRRT, SSH1, STAT3, SV2A, TAF5, TBC1D10A, TEX14, TFR2, TGFA, THOC7, TIMELESS, TRIM37, TRPM7, TTC28, UBE2I, UBE3B, UGGT2, VPS35, XBP1, YBX3, ZDHHC2

Column: NIHMS1554664-supplement-Sup_DataSet_4.xlsx-GO_SCZ_AB-Unnamed_28
Genes (197): ACADL, ACE, ACER1, ACSM2B, ACTB, ADCY1, ADGRB1, ADK, ADORA1, AKT2, ALG9, ANTXR2, AP3D1, APOA1, ARHGEF10L, ARHGEF5, ATP2B1, B4GALNT4, BAG1, BCL2, BRAF, CACNA1H, CAPN3, CCAR1, CDC14A, CDCA5, CDK5, CDK5R1, CHCHD3, CHN1, CHRNA6, CHURC1-FNTB, CLCN3, CLN6, CLSPN, CNOT7, COQ7, CORO2A, CREB3L1, CREM, CRIPT, CTSC, DGAT2, DHX35, DLG4, DNAH2, DNAJB1, DNAJC8, DRD4, DYNC1H1, DYNLT2B, EEA1, EGFR, EGR1, EGR2, EHD4, EIF2B4, EIF3E, EN2, ENG, EVI5, EYA2, FBN1, FGF8, FGFR1, FIG4, FKBP1A, FOXO3, FOXP1, FZD3, GABARAPL2, GATAD2B, GBA1, GBP1, GNAI3, GOT1, GSR, GUCY1A1, HOOK2, HTR2A, ID1, IGSF9, JAM3, KANK1, KCNK4, KCNN1, KCNQ1, KIAA0586, KIF3B, KIF5C, KIF9, KLC2, KLC4, KLHL24, KLK6, KLRF2, KRT18, LONRF1, MAN1C1, MANBA, MAPK3, MAVS, MEDAG, MEN1, MEX3D, MRPS16, MSI2, MTHFD2L, MYO3A, NDFIP1, NDUFB8, NEUROD2, NFASC, NFATC2, NLGN1, NR4A2, OPRK1, PACSIN2, PAX2, PBLD, PBX1, PCDHB14, PCGF6, PDPR, PFKFB4, PHETA2, PLA2G3, PLEKHA1, PNPT1, POFUT1, POLD3, PPARGC1A, PPP2R5D, PRKD1, PRPF31, QKI, RAB11FIP5, RAB27A, RAB29, RAB2A, RAB34, RARG, RECQL5, RELB, RHEB, RHOA, RNF19A, ROGDI, RP1, RPA2, RPS5, RTRAF, SCRIB, SEC24B, SLAIN2, SLC3A2, SLC5A6, SLC9A5, SMAD1, SMARCD3, SNRNP35, SNX8, SOCS5, SPOUT1, SPRY2, SRF, STAMBP, STIM2, STIMATE, STK10, STX16, STX1A, SUN2, TAB1, TADA1, TECR, TEP1, TGFB1, TGFBR3, THUMPD3, TIGAR, TLR9, TP53BP1, TULP1, TXK, UGT2B10, ULK1, UNK, UPP1, USP14, USP2, USP40, WASL, WDR1, WDR35, WNK1, ZMYND8

Column: NIHMS1554664-supplement-Sup_DataSet_4.xlsx-GO_SCZ_AB-Unnamed_29
Genes (193): AAMP, ABCC3, ABLIM1, ACAP1, ACAT2, ACHE, ACVR1B, ADCY1, ADCY2, AKAP5, ALKBH5, ALOX15, AMPH, AQP3, ARSA, ASCL1, ATXN7L3, AXIN1, B3GAT1, BECN1, CACNA1E, CAMKK2, CAPN15, CCT3, CCT7, CDC40, CDC42, CDK5, CDK5R1, CDKN1B, CHAT, CHMP4B, CHMP6, CHRNA2, CHRNB2, CLEC16A, CLU, CNOT6L, CPEB1, CREB3L1, CTNNA2, CYP4F11, DAPK2, DCK, DGKZ, DLX2, DMC1, DNAH10, DNAH14, DNAJC4, DPH2, DPY19L1, DPYSL3, DRD2, DTNA, DYNLL1, DYNLL2, EGR2, ELOVL1, EML2, EPHB2, ERBB3, ETFDH, FGF1, FGF8, FGFR1, FSCN3, FSTL3, GBA1, GBE1, GBF1, GCDH, GCNT1, GIGYF2, GRAP2, GRIN3B, HAVCR2, HBQ1, HCN4, HIPK2, HMGCR, HSPA8, IFT52, IKBKB, IL11, IRF1, ITGA8, IZUMO1, JAK2, KAT8, KCNA2, KCNK6, KIF20B, KIF22, KNDC1, LARGE1, LARP4, LDB1, LSM5, MAP2K7, MAP3K11, MAP3K13, MARK1, MED1, MED17, MRAP, MREG, MRPL42, MT3, MYOM1, NAA11, NBN, NCK1, NDUFS5, NFKB1, NHERF1, NLGN2, NME1, NMU, NNT, NOX4, NRXN1, NUCB1, OGDH, P2RX3, PACSIN2, PALS1, PAX4, PCDHB12, PDE4D, PDIA3, PDZD7, PECR, PHF12, PIAS4, PIK3R2, PLAA, PLEKHA4, PPP1R12A, PRKACA, PRKCZ, PSME3, PTGIS, PTPA, PTPN11, PTPN2, RAB10, RAB11FIP4, RAB29, RACGAP1, RANBP2, RANGAP1, RARG, RGS11, RP1, RPH3A, SCRIB, SCT, SETDB2, SF3B2, SIKE1, SIRT2, SLC22A7, SLC25A1, SLC31A1, SLC3A1, SNAP25, ST3GAL4, STAM, SUFU, SUPT20H, SZT2, TBC1D22B, TCIRG1, TFR2, TGFB1, THRB, TIMELESS, TKT, TMEM150B, TNK2, TRARG1, TREH, TRPA1, TRPV4, TSPAN13, TTK, TTLL1, UBE2Z, YRDC, ZDHHC2, ZFP36L1, ZNF423

Column: NIHMS1554664-supplement-Sup_DataSet_4.xlsx-GO_SCZ_AB-Unnamed_30
Genes (187): ACSM2B, ACTA2, ADCK1, ADCYAP1R1, AGA, ALG6, AMD1, ANXA2, ARSB, B4GALNT1, BAG2, BBS2, BDNF, BIRC5, CACNA1A, CACNA1I, CACNG1, CACNG2, CBLB, CCKBR, CCT2, CDC25C, CDC42, CDHR3, CDKN1B, CHP2, CITED2, CLP1, COQ2, COX8A, DAAM1, DAB2IP, DCTN6, DDX55, DHCR24, DISC1, DNAJC10, DNAJC2, DND1, DRD3, DUS4L, DUSP26, DYNC2H1, DYNLL2, EIF5, ELAVL3, ELF2, EPB41L2, EPHA7, FCSK, FGF10, FGF9, FGFR1, FOLR1, FOXN4, FXYD2, GALNT18, GATA3, GCKR, GFI1, GOLGA3, GOSR1, GPR27, GRIA2, GSDME, GSTM1, GSTT2B, GSTZ1, HAMP, HAND2, HDAC4, HDAC9, HOXB8, HPN, HSP90AB1, HYCC1, ING3, IRF3, ITGA8, JAM3, JMJD6, KCNK4, KDELR1, KDM2B, KHSRP, KIAA0319, KIF18B, KIF21A, LAMTOR3, LHFPL5, LLGL2, LMNB2, LNX2, LUC7L3, LYRM1, MACF1, MAN2A1, MAPK15, MAPKAP1, MARK2, MCF2L2, MCM4, MED1, MLEC, MRPS17, MTHFR, MYH10, MYH4, MYO5B, NCK2, NFATC2, NGEF, NHERF1, NIN, NKX2-2, NKX3-2, NME2, NOS1AP, NPR1, NRCAM, NTM, NUP50, PARK7, PARN, PATE1, PDCD10, PIKFYVE, PLEKHJ1, POLR2G, POMC, PPARGC1A, PPM1F, PSMA4, PSMC5, PSMD7, PTK2B, PXN, RAB14, RC3H1, RELN, RIF1, SCARB1, SCRIB, SERPINE1, SFPQ, SFRP1, SIRT5, SLC24A4, SLC25A26, SLC26A8, SMURF2, SNTB2, SOCS4, SP100, SP3, SPACA1, SPN, SPTLC2, SREBF2, STAU1, STX11, SYNGR1, TAF6L, TANC1, TBC1D1, TBX1, TGFB1, TGFBR2, THOC1, TLE2, TNKS, TOR1A, TRMO, TRPA1, TRPV4, TTLL1, TXK, UBR1, UNC13B, USF2, USP15, USP31, VIL1, VPS35, WNK1, WNT5A, ZBTB16

Column: NIHMS1554664-supplement-Sup_DataSet_4.xlsx-GO_SCZ_AB-Unnamed_31
Genes (182): AAAS, ACOT8, ACTR2, ADAP1, ADCY5, ADD2, ADGRB1, ALDH1A3, AP1S1, APC2, APOA5, APOC1, AQP2, ARMC7, ATP6V0E1, BECN1, BET1, BMP5, BMPR2, CAD, CALM2, CATSPERZ, CAV1, CCNB1IP1, CCND1, CDA, CDC14B, CDC42, CDC7, CDK5R1, CKB, CLDN5, CMTR1, CNTN2, CPEB1, CRIPT, CUL7, CXCL12, CYP4F2, DAO, DCST1, DERL3, DHFR2, DNAH17, DNAJB5, DPY19L2, DSG3, EFTUD2, EGF, EGR2, EIF4G1, ELMO2, ENDOG, EPGN, EPHA6, ERCC2, EVI5, F2, FERMT2, FGF20, FOXP1, FUS, GAL, GALNT3, GCNT2, GLRA1, GREM1, GRID2, GSK3A, GSTM1, GSTM5, HCK, HCN4, HIPK2, HP1BP3, HPN, HSPB1, HSPE1, ICAM1, ID4, IFI6, IL33, INSIG2, ISG20L2, JAK2, KCNJ2, KIF16B, KIF2B, LFNG, LHX5, LPXN, LRP5, LYZL1, MAPK9, MARK3, MDM2, MECR, MEN1, MGRN1, MKKS, MMP9, MTOR, MYO1C, MYO5C, NAA40, NDE1, NETO2, NEU2, NKX2-2, NNT, NOAZFP, NTRK1, ORC1, PDE1A, PDGFRB, PICALM, PIGC, PIK3R3, PINK1, PLEKHA1, PPP1R9B, PPP2R5B, PPP6R3, PRC1, PRKD1, PRMT5, PROX1, PTGES3, PTK2B, PTPN12, PUS1, PYCARD, RAB11B, RAB22A, RAB43, RAI1, RHOA, RIMS1, RNF180, RPL6, SASH1, SAXO6, SBF1, SFRP4, SHISA6, SHMT2, SLC26A1, SLC47A1, SLC4A9, SLC8A3, SMARCD1, SMARCE1, SNTA1, SNX19, SOS1, SP3, SPIN1, SPTBN2, SRF, STK17B, STK3, STOX1, STX6, TBC1D17, TGFBRAP1, THAP11, THOC7, TNFRSF1A, TNR, TOLLIP, TRAPPC3, TUBB2B, UBE2D3, UBFD1, UIMC1, UNC13B, VAPA, VCAN, YEATS2, YWHAE, ZBTB16, ZMYND8

Column: NIHMS1554664-supplement-Sup_DataSet_4.xlsx-GO_SCZ_AB-Unnamed_32
Genes (177): ACAD10, ACADM, ACAT1, ACER1, ACSBG1, ACVR1, ACVR2A, ADCY6, AKR1C1, ALDH1A3, AOAH, AP3B1, APOA4, ARAP1, ARHGEF10L, ARL6, ARPP19, ASIC3, ASTL, ATP6V0E1, ATP8B1, AVL9, B3GAT2, B4GALT2, BAG2, BCL9, BIRC5, BMPR2, BRD8, BTRC, CAV2, CHD5, CHMP2A, CHP1, CHRNA3, CHRNB2, CIT, CLEC16A, CLIC5, CLU, CMA1, COPB2, CREB1, CRYBA1, CUX2, CXADR, CXCL12, CYLD, DDX49, DHX32, DIS3L2, DKKL1, DLG1, DNAH1, DNAJA4, DND1, DNM1, DNM3, DYNC1H1, DYNC1LI1, EEF2K, EHD4, EIF2B1, ERBB2, FES, FGF23, FGFR1, FOXF1, FSCN1, FZD2, GAL3ST1, GATA4, GSTM3, GSTM5, GSTO1, HAS2, HIF1AN, HSP90AA1, HSPA5, HYAL1, HYAL2, IDUA, ING4, IPPK, IRF3, IRF5, KAT2B, KIF20B, LAMP1, LLGL2, LNPEP, LRP6, MAPK3, MFNG, MKNK2, MOB4, MPP4, NAA15, NDUFA6, NEURL1, NFYC, NHERF1, NPR1, NRBP2, NRXN1, NSF, NTRK3, NUP188, ORC6, OTUB2, OVOL1, P2RX2, P2RX7, PACSIN2, PASK, PCDH8, PCK1, PDIA3, PHACTR4, PHF21A, PIPOX, PKD2L1, PKN2, PLA2G10, PLEKHA8, PLK1, PRKCE, PRKCZ, PRPF40B, PTPRN, RBM11, REC8, RNF8, RPGRIP1, RPLP0, SEZ6L2, SFRP1, SLC12A2, SLC26A7, SLC39A8, SLC4A9, SMARCD2, SNTA1, SNX21, SNX6, SP3, SPIRE1, SPTBN1, ST8SIA5, STIM2, STX17, SYT1, TAB1, TAF6, TDP2, THRAP3, THUMPD2, TK2, TKT, TNNC2, TPO, TRAP1, TTBK1, TTBK2, TUBB1, TXK, UNC13A, VRK1, WDR1, WIPF1, WNT11, WNT2, WNT5A, WWC1, XCL1, YKT6, ZGPAT
